Paper: PMC3892121
Source: Rummagene, which extracts columns of genes from supplementary tables. Genes are given as human symbols even where the study used another organism, and not in the table's order.

Column: 1742-2094-11-1.nxml--Analyte
Caption: other outcome measures, both unadjusted (raw) and adjusted for baseline, are given in Table **5**  Analysis of baseline-adjusted AUC from 6 to 24 hours for all outcome measuresMediatorIL-6IL-8IL-10MCP-1CRP
Genes (5): CCL2, CRP, IL10, IL6, IL6R
